Gene lists read by software from the paper's tables and supplementary files (Rummagene). Names were converted to human gene symbols, whatever the organism studied; row order is not kept.

Genes (33): NAV1 HYPK RBBP6 TRAPPC10 PSMB10 PLRG1 CD99L2 SYT17 MESD CNST SLC4A7 TMBIM6 RPS15 CFDP1 MRPL42 LAMA2 GABARAPL1 DICER1 RMDN3 DNAJC25 ZNF622 SCYL2 COMMD8 CHMP7 PLCB4 TTC21B YIPF4 KCTD14 SLC27A2 ME3 SERPINE1 AOX1 NXF1
Column: v1.xml-Table_1-Entrez_Gene_Symbol

Paper: PMC3391329
